Paper: PMC12159502
Source: Rummagene, which extracts columns of genes from supplementary tables. Genes are given as human symbols even where the study used another organism, and not in the table's order.

Column: mmc10.xlsx-Sheet1-Supplemental_Table_9_List_of_transcripts_from_Group_1_2_and_3_overlapping_with_list_of_ribosomal_protein_coding_genes_from_HUGO_Gene_Nomenclature_Committee; mmc10.xlsx-Sheet1-Unnamed_1
Genes (89): RPS6 RPL21 RPS4X RPL34 RPL32 RPL30 RPS4Y1 RPL7 RPS19 RPL23 RPL18A UBA52 RPL17 RPS29 RPL12 RPS4Y2 RPL11 RPL38 RPS15A RPL36A RPL3L RPS18 RPL35A RPS14 RPL37 RPL5 RPS9 RPL27A RPS11 RPS7 RPS17 RPL3 RPS16 RPS21 RPL13A RPS28 RPL36 RPLP0 RPS12 RPS5 RPS27 RPL37A RPL31 RPS3A RPL26 RPLP2 RPS24 RPS27L RPS10 RPS13 RPS3 RPL7L1 RPL13 RPL10A RPL27 RPL36AL RPL18 RPL23A RPL22 RPS26 RPL6 FAU RPL35 RPL29 RPS2 RPS15 RPL9 RPL10L RPL15 RPL28 RPL39 RPL41 RPL22L1 RPL39L RPS23 RPS8 RPL10 RPS20 RPLP1 RPL26L1 RPSA RPS25 RPL4 RPL7A RPL8 RPL24 RPS27A RPL14 RPL19
